Paper: PMC9164061
Source: Rummagene, which extracts columns of genes from supplementary tables. Genes are given as human symbols even where the study used another organism, and not in the table's order.

Column: cimb-44-00143.nxml--Gene_Name
Caption: procedure indicated in the MM section. The most significant proteins identified are shown in **Table 3**  Most significant proteins identified by LC-MS/MS under the bands excised from the gelsLTFLYZHPXFGAPIGRHPC3SERPING1H2BC4H2AFB1H4C1SERPINA1ELANE
Genes (13): PIGR, LTF, HP, C3, LYZ, ELANE, FGA, HPX, H2BC4, H2AB1, SERPINA1, SERPING1, H4C1
